Source: Rummagene, which extracts columns of genes from supplementary tables. Genes are given as human symbols even where the study used another organism, and not in the table's order.

Genes (13): NPDC1 GRINA CCL24 NIBAN1 GZMB SCNN1A ABO ATP8B2 AMN LCN2 LTF KRT15 RAMP1
Column: fgene-16-1609915.nxml-TABLE_3-LASSO

Genes (14): NPDC1 ZDHHC11 ATP8B2 AMN LTF ABO GZMB CCL24 SCNN1A TPM4 TLX1 NIBAN1 LCN2 KRT15
Column: fgene-16-1609915.nxml-TABLE_3-RF

Genes (9): KRT15 DMTF1 LTF GZMB ALS2CL COL18A1 ABO NIBAN1 TPM4
Column: fgene-16-1609915.nxml-TABLE_4-LASSO

Genes (17): KRT15 GRINA TPM4 KANK3 ALS2CL AMN ZDHHC11 DMTF1 RAMP1 LTF NIBAN1 ABO GZMB GJB1 COL18A1 SCNN1A TLX1
Column: fgene-16-1609915.nxml-TABLE_4-RF

Paper: PMC12538133
